Paper: PMC5415790
Gene lists read by software from the paper's tables and supplementary files (Rummagene). Names were converted to human gene symbols, whatever the organism studied; row order is not kept.

Column: 11658_2016_18_MOESM5_ESM.xls-Sup_5-Additional_file_5_Table_S4
Caption: Comparing 10 % FBS (control) with 0.**5**  Database accession of proteins identified via MS/MS and bioinformatics analysis. (XLS 106 kb)
Genes (88): ACTB, ACTG1, ANP32A, ANXA1, ANXA10, ANXA2, ANXA5, ATP5F1B, CCL2, CCT2, CCT5, CDK16, CEP290, CORO7, CSDE1, DDX3Y, DIP2A, DLD, EEA1, EEF1A1, EIF4B, ENO1, EPCAM, GANAB, GAPDH, GUCY1B1, HNRNPL, HSP90AA1, HSP90AB1, HSPA1A, HSPA1L, HSPA5, HSPA6, HSPA8, HSPA9, HSPD1, IFT74, IMMT, IMPDH2, IVD, KIF11, KRT1, KRT18, KRT19, KRT7, KRT8, LIMA1, LTA4H, MAP3K2, MRPS23, MSN, NCAPG2, NEUROG2, NIT1, P4HB, PEAK1, PFAS, PKM, PLS3, PPP1R21, PSMD11, PSMD14, PTBP1, RRP36, SFPQ, SPMAP2L, SRRT, STIP1, TASOR, TCP1, TEC, TLN1, TPM4, TUBA1A, TUBA1B, TUBA1C, TUBB, TUBB2A, TUBB3, TUBB4B, TUBB6, USP48, VCP, VIM, WDR1, ZNF624, ZNF823, ZSCAN25

Column: 11658_2016_Article_18.nxml--Gene_name
Caption: spots were identified via LC-ESI-MS-Q/TOF analysis followed by a MASCOT database search. We identified **1**  Relevant proteins identified via MS/MS and bioinformatics analysis for the effects of serum depletionACTG1VCPANXA1HSP90AA1HSPA8HNRNPLKRT8HSPD1VIMDLDPKM2IMPDH2ENO1
Genes (13): ACTG1, ANXA1, DLD, ENO1, HNRNPL, HSP90AA1, HSPA8, HSPD1, IMPDH2, KRT8, PKM, VCP, VIM

Column: 11658_2016_18_MOESM2_ESM.xls-Suppl_2-Additional_file_2_Table_S3
Caption: We first performed a proteomic assay using 7-cm, pI 4–7, **2**  Table S3. DIGE analysis: proteins identified via MS and bioinformatics analysis from 0.5 % serum culture. HTR-8/SVneo cells were grown in medium with 10 or 0.5 % FBS for 24 h. Total protein extracts (40 μg) were labeled with either Cy2 or Cy3 and analyzed using 2D–DIGE technology in triplicate, as previously described. Protein spots were analyzed via MALDI TOF and identified using the MASCOT search engine. MW (kDa) – theoretical and experimental molecular weight in kDalton; pI ~ – theoretical pI; MS score – protein score given by Mascot; % Seq – percentage sequence coverage; Pep match – number of peptides assigned to protein; Fold FBS 0.5 %/10 % – fold optical density of protein spot (expression) of 0.5 % serum proteomes (0.5 % FBS) compared to control proteomes (10 % FBS). Relevant GO terms for molecular function and biological process, retrieved by Nextprot database and DAVID tool. (XLS 90 kb)
Genes (62): ACTB, ACTG1, ANXA1, ANXA10, ANXA2, ANXA5, ATP5F1B, CCL2, CDK16, CEP290, DDX3Y, DIP2A, EEF1A1, ENO1, EPCAM, GAPDH, GUCY1B1, HSP90AA1, HSP90AB1, HSPA1A, HSPA1L, HSPA5, HSPA6, HSPA8, HSPA9, HSPD1, IVD, KRT1, KRT18, KRT19, KRT7, KRT8, MAP3K2, MRPS23, MSN, NCAPG2, NEUROG2, NIT1, P4HB, PEAK1, PKM, PPP1R21, PSMD11, PTBP1, RRP36, SFPQ, SPMAP2L, TASOR, TEC, TPM4, TUBA1B, TUBA1C, TUBB, TUBB2A, TUBB3, TUBB4B, TUBB6, USP48, VIM, ZNF624, ZNF823, ZSCAN25

Column: 11658_2016_18_MOESM1_ESM.xls-Suppl_1-Additional_file_1_Table_S2
Caption: using 7-cm, pI 4–7, 2DE gels; differential and invariable spots in comparison with control (**1**)  Table S2. Preliminary assay: proteins identified via MS and bioinformatics analysis from 0.5 % serum culture. HTR-8/SVneo cells were grown in medium with 10 or 0.5 % FBS for 24 h. Total protein extracts (0.15 mg) were separated by 7 cm 2DE gels as previously described. Protein spots were analyzed via MALDI TOF and identified using the MASCOT search engine. MW (kDa) – theoretical and experimental molecular weight in kDalton; pI ~ – theoretical pI; MS score – protein score given by Mascot; % Seq – percentage sequence coverage; Pep match – number of peptides assigned to protein; Fold FBS 0.5 %/10 % – fold optical density of protein spot (expression) of 0.5 % serum proteomes (0.5 % FBS) compared to control proteomes (10 % FBS). Relevant GO terms for molecular function and biological process, retrieved by Nextprot database and DAVID tool. (XLS 57 kb)
Genes (29): ACTG1, ANP32A, ANXA2, CCT2, CCT5, CORO7, CSDE1, EEA1, EIF4B, GANAB, HSP90AA1, HSP90AB1, HSPA5, HSPA9, IFT74, IMMT, KIF11, LIMA1, LTA4H, PFAS, PKM, PLS3, PSMD14, SRRT, STIP1, TCP1, TLN1, TUBA1A, WDR1
